Gene lists read by software from the paper's tables and supplementary files (Rummagene). Names were converted to human gene symbols, whatever the organism studied; row order is not kept.

Genes (120): AIM2, APOBEC3G, APOL3, APOL6, ARL1, BLZF1, BTN3A3, CAT, CCND3, CCR1, CENPE, CFB, CLEC2B, CMTR1, CNP, CX3CL1, CXCL10, CXCL11, CYP2A6, DDX60, DHX58, EDN1, EIF2AK2, ETV7, F3, FAP, GBP1, GEM, GLIPR1, GMPR, GPD2, HDC, HERC5, HPSE, IFI16, IFI27, IFI35, IFI44, IFI44L, IFIH1, IFIT1, IFIT2, IFIT3, IFIT5, IFITM1, IFITM2, IL18, IL1RN, IRF1, IRF7, IRF9, ISG15, ISG20, JAK2, LAMP3, LAP3, LGALS9, LMO2, LOX, MAP2, MET, MNDA, MX1, MX2, N4BP1, N4BP2L1, NFE2L3, NMI, NT5C3A, NUB1, OAS1, OAS2, OASL, PARP8, PHACTR4, PLEKHA4, PLSCR1, PMAIP1, PML, PRKD2, PSMB8, PSMB9, RGS1, RIGI, RNF14, RPL27A, RSAD2, RTP4, SAMHD1, SCAMP1, SCRIB, SERPINB2, SERPINB9, SHFL, SLC25A28, SP100, SP110, STAT1, STAT2, TAP1, TAP2, TDRD7, TFEC, THBS1, TLR3, TNFSF10, TRAFD1, TREX1, TRIM21, TRIM22, TRIM34, TRIM38, TRIM5, TTC3, UBA7, UBE2L6, USP18, XAF1, ZNF107, ZNF85
Column: 41467_2022_28171_MOESM4_ESM.xlsx-Fig1a-Fig1a

Genes (8): CYP2A6, GPD2, IFI35, IRF7, LAMP3, LGALS9, LOX, PSMB8
Column: 41467_2022_28171_MOESM4_ESM.xlsx-Fig1b-Fig1b

Genes (7): LGALS1, LGALS13, LGALS2, LGALS3, LGALS7, LGALS8, LGALS9
Column: 41467_2022_28171_MOESM4_ESM.xlsx-Fig1c-Fig1c; 41467_2022_28171_MOESM4_ESM.xlsx-Fig1d-Fig1d

Paper: PMC8795376
